Source: Rummagene, which extracts columns of genes from supplementary tables. Genes are given as human symbols even where the study used another organism, and not in the table's order.

Genes (6): STX4, UBE2S, EMD, GCAT, EMC6, NUCB1
Column: fgene-14-1067172.nxml--gene
Caption: NUCB1, and GCAT as the minimum set for constructing a TIIC-related genes risk signature (**Table 2**)  Identification of prognostic-associated activated dendritic cell-related genes in TCGA-PRADSTX4UBE2SEMC6EMDNUCB1GCAT

Paper: PMC10061146
